Source: Rummagene, which extracts columns of genes from supplementary tables. Genes are given as human symbols even where the study used another organism, and not in the table's order.

Genes (20): SCGB1A1, ICAM1, PF4, CX3CL1, CXCL12, IL15, MMP7, CXCL16, SFTPD, GDF15, CCL18, MMP12, CXCL13, CCL2, IL10, CXCL11, CHI3L1, TIMP1, VEGFA, MUC1
Column: v1.xml-Table_1-Biomarker

Genes (15): CCL2, SFTPD, IL10, SCGB1A1, CCL18, MUC1, CX3CL1, PF4, CXCL13, CXCL12, ICAM1, CHI3L1, IL15, CXCL11, MMP7
Column: v1.xml-Table_2-Biomarker

Paper: PMC10584384
